Gene lists read by software from the paper's tables and supplementary files (Rummagene). Names were converted to human gene symbols, whatever the organism studied; row order is not kept.

Genes (1746): COCH MUC4 PODXL SOD2 PRDX3 PLS1 LAG3 RTN4RL2 ORM2 MPST RAD23B HTRA1 CD276 FAT4 FTH1 SLC8A2 BAMBI HPGD SLITRK1 SERPINF2 VAV3 NAGA HYOU1 JAG1 CALB1 MEP1A THBD PTPRO TSG101 CHMP5 DDB1 TMPRSS2 MAN2B2 GLMP CUTA ISM2 GET3 C1R ATF6B RPSA PGLS SEMA5A PROM1 S100A9 CCT7 PNP VDAC1 OSMR APCS TFF2 CTSO CANT1 SMPD1 VASN DPYS RAB14 C2 PCK1 ROBO4 CD40 ART3 SH3BGRL3 STX7 MANSC1 ATP1A1 IL18 IGSF8 FOLR1 TTR FAM3D TSTD1 TLR2 ADGRG6 GGT6 NOTCH3 PAFAH1B2 RPS6KA3 INHBC ENPP6 CLSTN3 YWHAQ THSD7A PDZK1 CR1 ULBP3 ALAD PSMD2 LRRC25 CA4 ANXA10 IL1RAPL1 ECHS1 APOC1 EPHA10 IVL PSMA3 B4GALT1 MUC13 GALNT18 ATP5F1A MGAT5 NPTN KRT13 CAPN5 ATP6V1A FGB CDA TNFRSF11A CD300LG DNASE2 ASL GCA PRR4 NDUFV2 BOLA2 ROR1 FZD6 GMFB ATP6V1F GPC4 ADM WASL EPDR1 VPS37D ERP29 SIGLEC1 HEG1 PRH2 PDGFC NTRK2 PSMA6 FREM1 LYZ ACY3 KRT8 IMPA2 SERPINC1 BCAS1 EFHD2 LRP1 SERPING1 B4GAT1 APOD AP2B1 FBLN5 LHPP LTF ACVR1B RNASE3 LILRA5 PDCD1LG2 IMPA1 CST1 F12 CD248 GAA RTN4RL1 TRPV5 CACNA2D1 FHIT HSP90AA1 SUSD2 CALML3 BANF1 CD58 PAH PPT2 GCSH LAMA2 VWF DLST TIMP2 AOC1 SERPINB1 VSIG2 ARHGDIA DYNC1H1 SUMF2 CLEC9A LCP1 CEACAM8 MRGPRF AGRN GPRC5A PRG4 GSR BBOX1 HMCN1 BST2 DDAH1 S100A11 INSR NTM YWHAH RAB10 ENOPH1 SPARCL1 PVR IGFBP5 EPS8L2 CNDP1 CCN3 EFCAB14 WASHC5 AZGP1 MPZL2 RARRES1 CRB2 IFI30 C5 HRG MIEN1 LAMC1 LRP2 LCN2 PRSS3 CLN5 GDPD3 PDIA4 PSME1 UEVLD KLK13 CALU TM7SF3 SPRR3 PRTN3 C16orf89 HNMT KRT16 ABI3BP FGFR1 C8G CCT8 CUBN BAIAP2 OTUB1 MRC2 KLK2 IGF2R EEF2 GLRX PEF1 SLAMF1 AQP2 SLC3A2 NF2 SNX18 SLC22A12 MVB12A CHMP1A SCIN ADGRB2 MATN4 DSTN CCN2 NRP1 PIGR PROC FGF9 PCDH12 STARD10 CD47 ALDOA PGM1 TFR2 TRHDE FOLH1 NPC1L1 OLFM4 ALPI TFPI EEF1B2 FXYD2 CARHSP1 GSTO1 CSF1 LAMA5 VGF MEGF9 TNR CPNE5 IFNAR2 PGM2 BIN1 PPP1R7 DMBT1 GMPR2 BSG LRRC15 SPINT2 MOCS2 CNTN2 TWSG1 TFF1 SPARC APOH IL10RB PCBP1 GBA1 IGFLR1 PTPA NAPSA NAGK RPS3 VPS37C C1orf56 HSP90B1 GOLIM4 BCAN ARL3 P4HB CD9 SLC38A10 COL6A2 BID NEU1 PTTG1IP MADCAM1 MGAT1 SLC10A5 MYH14 DCN CRELD1 VAT1 SPINT1 CTSA CLEC11A UFD1 FGL2 CPE TMEM132A MXRA5 GDA LPL SLC10A3 MITD1 MAN1A1 CCT6A HAAO KREMEN1 CXCR2 ERBB2 B3GNT3 ESD FASN DDC DSC1 RHCG PRDX5 SHISA4 GNAI3 PRDX2 UCHL1 CD99L2 COL18A1 PSMA1 ESAM FAH SIAE LTBP1 CD163 IL6R ITGA3 BCAM ITIH2 A2ML1 FN1 ECM1 MAN2A1 SNAP23 DPT FSTL4 PLCD1 CAPN1 CSPG4 EPHB3 SEPTIN9 SMIM22 SLC12A3 EMC10 ITIH1 KRT79 KLK11 ATRN FLNA THBS4 CSNK1A1 KIAA0319L ATIC SFRP1 RTN4R MTPN GLOD4 STX3 MILR1 SULF2 C4BPB REG1A C3AR1 APP DAG1 AHCY S100A8 SCNN1G OXSR1 KLK1 LYPD6B ZG16B MAPK1IP1L RAB2A YBX3 STAB1 DDAH2 MBOAT7 STOM TLN1 RAB11B CAPZA2 EPHA1 FLRT2 F2 ARL15 AGA MYO1D SELP BMPR2 BDH2 FABP1 NARS1 VPS28 CTSC OGN H4C11 RAB3D GINM1 LASP1 RNH1 CRABP2 COL4A2 PRKCSH AHSG CZIB PNPO NT5C H4C4 LYN FAM174A FBLN2 SLC22A6 KLK10 ADGRV1 H4C3 MARCKS MTURN LYPD2 HSPD1 CALR HK3 GGCT FDX1 RAB4A MCAM NTNG1 TMEM59 CD320 RNASE4 CTSS CST3 GANAB C5orf15 THY1 P2RX4 LRP12 PCDHA12 DPRX SFRP4 ANXA2 SYPL1 PLXDC2 AMBP SPAG9 ASAH1 GDI1 GPA33 RIDA CLIC1 TXNDC5 CADM2 DSC2 CD177 APOC3 GAS6 UBA1 TPP1 CD84 ST14 PCDHA3 TMEM9 ADGRB3 ADGRG2 CADM4 ANTXR1 UMOD FZD8 CREB3L3 PCDHGC3 ACTR2 PLAUR OMD GDF15 H1-5 CANX ITGB1 C4B CHI3L1 SEMA3F TNFRSF1B SLIT3 CEACAM6 HEPACAM2 SMIM5 CFB ITLN1 UGP2 PTPRS PKLR LNPEP ICAM3 EPGN CSPG5 ARPC1A IL1RN GLO1 HEBP1 FABP5 SLITRK4 HEXA SCN2B SPRR1B FLNC PTGDS CPQ GRN TBC1D10B CMPK1 FRK PTPRN HNRNPM NPR3 BGN MAN2B1 GATM PCDHGC5 MYL6 CAP1 CPM ADAMTSL4 CD14 HBA1 XYLT1 ANG ADIRF GOLM2 TUBA4A PLS3 MIF A1BG CYB5A TKT FKBP1A APLP2 CPPED1 EFNA2 XYLT2 GPD1 CFH GCNT2 CD109 COL1A2 BLVRB ACE LAMTOR5 ADH5 CA2 SOD3 C4B_2 TG NCAM2 BOLA2B CRISP3 APLP1 QSOX1 MSN MBTPS1 FBN1 PTGR2 ISLR H4C15 PCOLCE EFNA5 CP PTK7 LAIR1 PKD1 HSPA8 PCBD1 LDLR SPRR1A PGK1 ALDH7A1 GHR AHNAK CHIT1 LCN1 CD200 F5 FCAMR CXADR MUC5B FSTL1 GAS1 KIT LRG1 PSMB2 GNPDA1 GP2 MIA3 CHMP4B SYNE2 MGAM DCBLD1 MMP9 DSG1 SNCG USP14 OSCAR IL2RA EPHB2 SDF4 HSPG2 LILRB1 NOTCH1 COL6A3 IDH1 ATAD2 SHMT1 COMT LRP10 GGACT SKP1 ACAT1 ADGRL2 EXTL2 SERPIND1 BLMH COL5A3 FBLN1 NPC2 PSPH GUCA2B LYVE1 CRTAC1 MYOC ECI1 KLK6 ASS1 GSTM2 GC GALK1 FAM3C KRT6A IL6ST FCGR3B PCDH19 ANPEP VCL ITFG1 CAPZA1 FDPS PLXNB2 ENPP4 GALNT7 FRZB CLUL1 CMBL F9 LILRB5 LRP3 PRH1 MRC1 IGFBP1 GCHFR NRP2 GPI FAM3B ATP6V0D1 KIF12 TMEFF2 CFHR4 MPO S100A14 ACTN4 ATP6AP1 SLAMF8 RNASET2 CLEC7A ARSB RDX IDUA DLK1 ASPA C5AR1 BROX TPM4 HEXB CTSB GPT OAF SLC36A2 EHD1 JAM3 CST6 PTMA IGF2 KLK3 LSAMP CCS ASGR1 CD2AP PLAU REG1B C1QBP DKK3 B3GNT9 KNG1 MMRN1 BKGD RBP5 RAB27A DSG2 ARF4 CD99 CAPZB PITHD1 CA12 NUTF2 YWHAZ CSF1R EPCIP SNED1 COL7A1 ANXA4 FAT2 PPIC HSPA9 TGFBI GPLD1 COL14A1 DNAJA1 ST6GAL1 SEZ6L PLXNB1 FZD9 TPST1 EFNB1 KLRB1 MTHFD1 SORL1 HIBADH SRI ARPC4 AXL C6 NECTIN2 TTN SMPDL3A SOD1 C3 ATP6V1H HSPA13 ENPEP QPCT DDR1 MME PRSS2 NPTX2 TOLLIP CD160 CPN2 SEMA4B EEF1G GPX3 PLEKHB1 C4BPA APOF AGRP KRT10 SERPINB4 PFN1 CALML5 TXN SPOCK2 SLC22A8 NPC1 HPN CTSZ TKFC DPP4 TXNL1 DCD HPRT1 CLIC4 COL12A1 CD226 IGFBP7 COLEC10 UBE2V1 H4C5 POFUT4 FTCD SCN3B CLEC5A MLEC ALDOB STIP1 UPB1 CRYL1 CILP IFNAR1 SLC31A1 PCOLCE2 ENG ARF6 LGALS1 SLC13A2 GPR180 ADK SLC23A1 ACTR3 ARSF GPNMB PDIA6 G6PD VNN1 PEBP4 HPX BASP1 OLR1 LDHA FDCSP ECH1 EPHA7 CTSD DNASE1 DSC3 CS CA1 FCER2 SLC3A1 PCDH9 IL2RB STC1 ALCAM GNPTG FCN2 F11R VLDLR COTL1 ACTB NIT2 NOTCH2 TNC CETP NAGLU ACP3 VIPR1 APOA1 HDHD2 NECTIN3 LTA4H GPC1 AKR7A3 LAMB2 CD5 DCBLD2 EVPL C4A DECR1 JAML EIF5A NENF HSPA4 MYH9 CERK GSS UBL7 ACO1 ACTG1 MERTK GPRC5C HLA-C RAD23A SCGB1A1 CREG1 DCHS1 CPNE8 SORD MAN2A2 CKB CD46 ALDH2 ADGRL3 SLC44A2 NRXN3 FAM151A PEPD UNC5C CLSTN1 CD59 CTSG HSPB1 LAMB1 TGM3 H4C13 SERPINI1 KL NEO1 PROCR HEBP2 RHOF KRT18 PEBP1 GNB2 RALA LYPD1 SCUBE2 S100A4 VSIG4 BTD RAC1 CPNE3 CFL1 PCSK1N APRT PLA2G15 DLK2 NRCAM RNASE6 FCRL1 CLMP PLG LYPLA1 ORM1 VTA1 SERPINB6 SLC2A5 GP6 SGSH RNF167 ALPL EIF6 DCTN2 CREB3L2 CFD EMC7 ABCB1 CALCA KAZALD1 ARRDC1 SLC12A1 FURIN SDC1 RHOA KRT19 SERPINF1 TGFBR2 C7 MGAT2 MZB1 MXRA8 MINPP1 HSPA2 LAMP2 NCAM1 HAGH MASP1 SLC25A3 IL1R1 CPZ CNTN1 ALDOC PPA1 KRT7 B3GNT2 ITM2B NSFL1C SDCBP AKR1A1 PHPT1 CD7 SERPINA10 SERPINB13 CLEC14A HYAL1 LEAP2 CRNN SLC17A5 EFEMP1 HNRNPK FRMD6 TPT1 COPB2 CFHR2 ADAM8 EGF LMAN2 GGH WFDC2 PGA3 NAPRT CD5L ENPP7 ALDH1A1 PARK7 TCAP PODXL2 GNS TMED7 AMY2A RNPEP PTPRJ RAB21 UBE2N NCR3LG1 ADGRF5 AHNAK2 ARG1 COL15A1 PRG2 TGFBR1 F13B CDH20 CRYZ CHMP4A CEACAM7 CD82 PSMA5 PPIA DPP3 SLURP1 PTGES3 LTBR ANXA6 DBI PSAT1 MDH2 SCGB3A1 NECTIN1 ATOX1 TCP1 ALDH1L1 PRNP GALNT2 HGFAC LGALS3 RELT GOT2 GOT1 CDH15 QPRT ADGRL1 VMO1 SCUBE1 CCN5 ADAMTSL2 SORT1 IST1 UCHL3 MDH1 USP5 PLXND1 RRAS LTBP4 FLRT1 GSTM3 PPP1CB ERP44 MAL2 CPXM2 RPL12 GLA PRADC1 SFN PRKAR2A COL28A1 COLEC12 CADM3 LGALS3BP CRISPLD2 NID1 RALB CD93 C9 CRYGD PSMB1 AK1 CAT TRIM23 ENPP3 CBR1 OTOG CHGA ZP3 VCAN A2M RCN1 ARPC2 PLD3 NPL SERPINB12 ENPP2 RECK CEACAM19 ENO1 SLC44A4 NPEPL1 PKHD1 TGM1 CD300A RNASE2 IL1R2 CADM1 IGDCC4 IGFBP3 CBR3 ICOSLG RFNG GPRC5B TACSTD2 LSR TXNDC17 EZR RPLP2 NEGR1 ATG4B BHMT2 RFX7 SLPI HSPE1 DDR2 CD300E NHLRC3 COMP ATP1B1 ANXA1 CDHR5 LGALS7 AK2 FLOT2 JCHAIN ALB CD81 MIOX PDCD6IP CPVL LRRN4 APOE CTHRC1 FMOD MUC6 UNC5B PFN2 PGLYRP1 C1S FOLR2 VTN EPHA2 GALM PI3 CHODL PDLIM5 H4C6 MAPK1 SERPINB3 SCARB2 C6orf120 RNF13 ADAMTS1 RBP4 TOM1L1 ATP6V1E1 ACADM FKBP11 RBP1 SPOCK1 HPD CD300C SPINK5 CAPN7 GLTP PLXDC1 GPX1 TYRO3 OLFM1 CTSH IGFALS WIPF2 SPTBN1 NID2 TNFRSF14 RNF150 PCDH17 NUCB1 MUC5AC CD44 PAM SDK1 LHB SHBG THBS1 NCSTN PSMA7 CRYAB CDH3 NDRG1 CNTFR MANBA ASRGL1 OGFOD3 HAVCR2 TIMP1 NAMPT HAMP SERPINA6 FBN3 MAN1C1 EPS8L1 ITIH4 APEH CD300LF KRT17 FETUB VCP CDC42 SMPDL3B SLC39A14 CSTA ERO1A VWA1 GALNS LYPD3 CILP2 EPCAM GP5 PCDHB5 PDGFRB GALC CST4 LGMN FREM2 SLC6A19 ADH6 H4C2 ARSA EPS8 CDH22 GDI2 PTPRM CDH19 PRSS27 MYRF HTRA3 SLURP2 MMP7 H1-2 SIRPB1 HGD GNA13 CDH17 FCGBP CASP14 GSTP1 PAFAH1B3 TOR1AIP1 CDH4 MFGE8 CLEC3B PTPRK MYDGF TF CD27 FCGRT CDH16 EFEMP2 LILRB4 EDAR FZD1 LRP11 RAP1A PCYOX1 MELTF HS6ST2 AMY1A PLOD3 ROR2 AMY2B FH CNNM3 SLC22A2 NPEPPS OIT3 PPT1 CDH5 TP53I3 KRT78 ASGR2 MIA2 MAT2A FBLN7 BLVRA LUM H4C12 SERPINB5 MOG TAGLN2 KRT2 QDPR LTBP2 VPS4A CDHR2 SELL KRT5 YIPF3 GM2A FGFR4 KRT9 CTSL PCDHA4 GLG1 RGMA PVALB NPHS2 LMNA S100A7 ACY1 TPM3 DLAT KRT1 AMN YLPM1 ANXA7 WDR1 HSPA5 AFM FGA TPMT TTYH3 GNAI1 CDH2 PTGR1 TXNDC15 CAST RBKS FUCA1 H4C1 PRCP PRSS8 GNG12 IL18BP TTC38 COPS5 SEZ6L2 CD55 IGFBP2 IQGAP1 CCN4 ELFN1 SLC28A1 PTER VEGFC ALDH9A1 OPRK1 PPP2R1A EPHB6 PXDN ADAM9 SDC4 CCL15 ACE2 TGFBR3 SMO LIPA LCAT EEF1D IL1RAP HBD VPS37B CD74 NAXE LAMA4 FCGR3A PROM2 PTPRG PLTP USP47 PDGFA TNFRSF8 MEGF8 TCN1 TFG CRK PCDH1 CDH1 PSAP DNER SUSD5 LRRC38 C8A MSLN GPD1L SLC5A12 MYO1C PROZ RAB5C BHMT IGSF21 LY75 TPST2 PRND JSRP1 CHL1 PON2 TYMP C1RL CDH13 RNF149 DPEP1 VIL1 NECTIN4 CX3CL1 CNTN4 SERPINA7 FABP3 MYLK PDCD6 TCN2 PECAM1 DPP7 CTTN HBA2 ST3GAL6 COL1A1 AOX1 TMED1 GMFG COL6A1 FGFR2 CD38 UPK3A CLU TM2D3 ENPP1 IGFBP6 ZNF775 BST1 AMY1C MPZL1 TPD52 CELSR2 FGG RENBP SPR EMCN ATP6AP2 PDGFRA MASP2 NUDT5 MUC1 KRT14 VCAM1 ITGAV CST2 SELENBP1 PAICS RARRES2 SPRR2A PBLD BAIAP2L1 FGFBP2 PTPRF GRHPR FTL HLA-A FSTL3 ANXA5 TNXB YWHAB AKR1C3 APOB CNP PIP RACK1 PRDX4 SECTM1 H4C9 CXCL12 AZU1 ABCB11 PLA1A IL13RA1 PFKL TNFRSF1A CLEC4G ADGRE5 NUDT1 B3GNT8 EPHX2 KCTD12 LRRC19 FZD4 PAPLN TBCA FLOT1 C11orf52 RGN TXNDC16 NFASC RNASE1 KITLG CDH8 NHERF1 KPRP MAG ASPDH MST1 H4C8 FAM234A SERPINA5 LAP3 EHD4 VPS4B CEACAM1 TCTN3 XPNPEP2 PGD SEMA7A TREH NAAA PPIB C8B ARHGDIB CAB39 SPTAN1 URM1 ABRACL VWA7 JMJD8 CFHR5 GNB1 GSN NGFR FSHB SPRING1 CLTRN RETN EPHB4 ITIH5 SIRPB2 PEAR1 HPCAL1 NQO2 RCN3 IGFBP4 GPC3 VAMP2 GAPDH ICAM2 CAND1 CPD LBP ARPC3 KIRREL1 SERPINA3 ATP6V1B2 CD63 PACSIN3 FLRT3 CDH11 PROS1 PKM UPK1A PCDH7 PAPPA2 CNDP2 DEFB1 ABHD14B CFI ABHD14A SPP1 LRFN1 DCXR LIFR ATP6V1G1 AQP1 LGALS7B B2M BPIFB2 MMRN2 L1CAM CORO1B ACTN1 GUSB TUBB DDT IL15RA BCHE PI16 AMPH KHK MAN1B1 PNPLA6 TFF3 NAGPA TMEM256 VIM AKR7A2 KIAA1549 NUCB2 UPK2 GOLM1 IDS CDH6 GP1BA EGFR ICAM1 PTPRD HSP90AB1 CTSF CD33 ACP1 YWHAE TINAG SCPEP1 SERPINA4 F11 PTGFRN EIF3B MVP PDXK PGLYRP2 SIRPA EPHA4 ENDOD1 IFT25 GLB1 ANXA3 ACP2 FCGR2A TINAGL1 CYCS OPCML TUBB4B PHGDH PIK3IP1 LDLRAD3 CEACAM5 PLBD2 ATP5F1B LAMC2 CAPN2 ADGRG1 IGLL1 GNAQ ARPC5 FBP1 CAPG MSMB MUC20 FCER1A GPX4 LFNG CLTC ANXA11 JUP CRYM S100A13 TALDO1 GALE GLUL LAMP1 TMBIM1 CD209 LAIR2 PRRT3 PGAM1 PPL CTBS NPR1 VTCN1 BTLA TGM2 AGT DNPH1 C1orf116 SERPINA1 AMY1B GBE1 PGRMC1 PDIA3 HP CLCA4 FUCA2 PRDX1 OSBP PRAP1 PGC GNA11 STAB2 ANGPTL2 TPI1 POMGNT1 TPD52L2 TSPAN1 CSTB HNRNPD SCRN2 BOC VSTM1 DSP FGFR3 CCT3 PRDX6 APOM SPPL2A CRIM1 ERAP1 IGFL1 KLRK1 HBB LDHB H4C14 FLNB RAB7A AKR1B1 GUCA2A ANGPTL3
Column: 12916_2023_3137_MOESM3_ESM.xlsx-Table_S3B-Table_S3B
Caption: First, 1791 proteins were input into LASSO-Logistic regression analysis in the training dataset (Fig. **3**)  Additional file 3. Differential expressed proteins between the MVI, non-MVI, and healthy sub-cohorts

Paper: PMC10696877
